Paper: PMC6369536 (part 2 of 4)
Source: Rummagene, which extracts columns of genes from supplementary tables. Genes are given as human symbols even where the study used another organism, and not in the table's order.

Column: LSA-2018-00228_TableS3.xlsx-Summary_DEG_Lists-1_680_Downregulated_DEGs_all_probes_down
Genes (1522): ADGRB3 SPINT1 BRMS1L BACE2 OPTN KIF21B TIAM2 RNF128 ZNF83 NR2E1 MDH1B SPIDR DAPK2 ABCD4 MTUS1 C2CD4A PDGFRA LNX1 STRN3 AMN1 SLC25A45 MAGEL2 VWA5A MICAL1 EXD2 SLC12A5 SERPINA3 CLCN6 RNF141 TTC28 HOMEZ DIP2A ARIH1 ZKSCAN7 ADPRH SLC5A3 KLHDC1 BDKRB2 FRA10AC1 RAPGEF4 DSG2 NATD1 SREK1IP1 FBXL2 CRYGS EIF1 FAM120B ADAMTS9 BBS2 RUFY2 RGS3 FADS2 LRCH3 METTL6 PTPN21 CSGALNACT2 COL2A1 GLYATL2 CYLD WNK3 HOXB9 NR5A2 RASGRF2 EDEM1 FAM219A BEND7 GRAMD4 CD8A RSPH9 TET2 FRAS1 ZNF813 ITSN2 ACOT4 MAML3 GSTM1 SERPINA10 PDE11A TCIM AS3MT PCMTD2 NUDT3 MYO5B SLC24A5 ORAI3 TNF DLG3 ZNF836 HDX PLLP PIK3CG BRD10 BIRC3 KLHL5 PLD1 PITPNC1 H2AC11 ARHGAP6 CFAP58 FNDC5 SYT9 NARF TBC1D16 SYCP2 SRCIN1 ZNF222 DBT MED28 WDR59 ZNF510 ULK2 CNR1 BBS7 SSPN MINK1 ZNF140 HPSE ZNF853 PLEKHG1 TPCN2 TIGD7 ZNF658 DNAAF9 MAP3K8 ITPR2 TTLL5 WDR72 VEPH1 ZBED11 PAQR3 MRPL42 SH3GL3 NUDT6 PPP2R5E PRCD MAN2A1 KCNT2 PROM1 SPTLC2 LMLN SGPP1 RAB11FIP4 CHRD SQOR RGS12 KHNYN SFXN3 SYN2 MCTP1 ZFP90 BAZ2B ZIC4 RUFY3 LARP1B HDAC9 MLKL MANSC1 SLC25A36 SHF WDR73 BRAF ZNF19 SERPIND1 USP45 CCNL2 ZNF704 HIPK1 DMTF1 LGALS3 C17orf100 KDM5C SLC12A6 RNASE4 C6orf132 EML5 WDR3 CHURC1 ZNF302 AMPD2 ENTREP2 GLIS3 DCHS1 ZRANB3 SMARCA1 APOL6 SCUBE1 EFNA5 ZNF224 SUMF1 DDX19B LRP10 DORIP1 IL1B ZNF155 HES1 SHROOM4 GSTM2 INSR CXCL2 GOLGB1 CRKL AP4B1 ZNF385D TP53INP2 SC5D ZBTB5 C1orf115 MEF2C STX1A DDX56 ARRB1 WIF1 DMAC2L VLDLR WDR19 FYCO1 UBN2 B4GALT4 FAM161A ZFAND5 SLC26A7 STAU2 ZNF266 YPEL1 ZNF426 WIPF3 GARRE1 TRERF1 ZNF599 RAI14 NRROS TNFRSF25 ZSWIM4 RWDD2A NUP62CL DNTTIP1 SNX33 ARID4A SSTR2 FAHD2A RNF217 PDE5A GATB ARHGAP5 NEFM MBD5 AGTRAP CYGB ZNF160 PSMA3 PARM1 EVI2A DNAJC6 CSF2RA C12orf56 ZNF75A AVIL BTBD18 EPS8L1 ZNF396 PAOX SLC4A7 CXADR DTNA GDPD3 TIPE3 RIMKLA LIF DRC4 C1orf52 ABHD4 ITGB5 BBOF1 H2AC15 SYTL5 RFX3 ELF2 LINGO2 TTLL7 BBC3 SUZ12 TTLL3 ENPP1 UBA6 SHC2 ZNF268 RGCC ZNF286A EFHB ZNF410 EPB41L4B GEMIN2 STOM HS6ST3 TSGA10 FOXN3 USP44 SLC16A4 GPSM2 TMEM107 GREB1 ATP13A4 VPS8 RGS9 CELF4 CDC50A FKBP7 CARF RPP30 GOLGA8A EFNB3 NKX2-1 ZNF251 ST6GAL1 PPM1L HLA-E CCNG2 FAM177A1 CAPN12 TRABD MANEA YPEL3 GTF2IRD2 RAB15 HOXB8 NDNF KLHL7 PIGG SORT1 ZYX ATOSA ZNF234 TCP11L2 DNAH11 PNPLA6 CTSK IGSF3 DICER1 SLC27A2 SNCA ZNF416 DDX20 FRMD4B BCL3 ZNF862 CTTNBP2NL ATP2A3 SIX4 FGF11 PPP2R3C HMGCS2 RNF38 ZNF440 RAB6B BACH2 CAPN3 RSBN1 EYS CFLAR JHY SLC49A4 PGLS RETREG1 TNIK ZNF431 KIAA1217 WDR47 OTUB2 NPAS2 FEV SIRT5 PRMT2 PARP14 INPP1 ZNF606 MMP9 SYNJ2BP SLC38A6 OVGP1 AZI2 ZNF718 GTPBP2 ZNF232 CCDC191 STAT5A MED6 FEZ2 NIPSNAP3B SNX21 NEK9 KLF13 ANXA9 ASAH2B MR1 SRGAP2B SH3GL2 ZNF382 CYP2J2 SGCB PIGZ ENDOV PLCL1 DDB2 STC1 BBS12 TRADD SLC10A1 WDFY3 MST1 ORC4 ATL1 ZC3H12C CCDC92 MATCAP2 OSCP1 SEC61B PAPOLA MXD4 CXCL1 ZNF548 PATJ PAPLN AMPD3 CGGBP1 PLEKHA7 PARVG CDC14A PDE4D SP110 ARHGAP29 CCDC102B PCDH10 KLHL22 SCN8A GAB1 KLHL9 DBNDD1 IL17RD TSPYL5 IDNK GPM6A REPS2 IFI16 KIAA0930 CASTOR2 CEPT1 UBE2R2 LAMP3 FBXO10 COX18 INTU MGST2 ITGAX RBFOX2 KRABD2 PEX11A MSRB2 CEBPD TRAK1 RNF32 TOB1 LRRN1 ZBTB1 ZNF254 MAN2A2 SLC2A3 NRG2 DYNC2I1 ROR2 CYP26B1 OGFRL1 SLC8A3 APPBP2 CPS1 AIG1 TMEM132A CAPZA1 IL18R1 ZNF536 BFSP1 CACNA2D2 CSF3 TRIB3 IFT80 ATP7A ABTB1 ICOSLG LRIF1 AFG1L CELF5 TNKS2 SLC25A42 CARD6 SLC38A4 HSPBAP1 TMOD1 NSUN6 EBF4 RPL28 GDPD1 TTC9 KLC1 C2orf81 ZBTB38 ALPK1 DDX10 TMEM267 DOCK3 OSBPL10 SNN ETV6 EID3 H2AC25 CPD CD58 INSIG2 PAK3 DAAM1 TRIM27 GPR19 WIPF1 ITPR1 CRBN GLDN RIGI TTC8 IL1A SLC41A2 TRIM9 AHCYL1 PLCG2 GRIP1 MMAB MAP4K5 CORO2B PFKFB4 ZNF852 DRC9 TMEM167B AP1G2 UBE2D3 NFKBIA TUG1 SUSD1 DENND4C ZNF185 KDM4C KCNB1 CCL28 MAN1A2 ABCB4 NFATC4 FREM2 EXPH5 NAIP MANBA RNF180 SAMD13 GPR155 C5orf63 SPATA7 PRKD1 ENO2 RNF150 LPAR2 NEK11 MOV10 ZMYM6 SCN3B SULT4A1 SACK1B MYEF2 PPP2R5C RPH3AL RASA2 NFIB MMP10 GSTM4 ZNF253 PROX2 IL17RB PAN2 BTN3A3 MREG PDZD2 ZBTB4 ZNF85 ZNF225 ST6GALNAC3 SLC6A6 ARL3 CYP4V2 PIK3C3 CXXC4 LMO4 ABR MT-CO3 SLC26A11 ZNF117 VTI1B SLIT1 ZNF14 ARVCF LRRC75B GNG2 LRIG2 SSBP2 CD69 SLC25A51 PLEK2 FAM124A LIN7A JMJD1C TP53BP1 NPR2 EPHX4 RHBDD1 VEZT UBE2J1 SLC39A4 ZNF397 CSMD2 IL6ST ANKRD29 TACC2 FAM120AOS GRAMD2B TMEM121B PARP9 DCAF5 PTGS2 DOCK8 FBXO9 USP30 VPS13C TMEM219 C1QTNF3 SBF1 ANKRD10 METAP1D ZSCAN16 STARD9 CLIC6 SEMA6A SEMA4B DGKQ MAX IGFBPL1 C10orf88 RNF112 TAF9B PYGL PPA2 FAM117B A2M HECW1 LHFPL4 MAL VPS13A EPCIP HSPA1B TM4SF20 TRIM59 CSF1 PROX1 C1orf21 GSAP LANCL3 CD93 CEP126 MYO6 ATP8A1 NBPF3 B3GNT7 SLC27A6 CSRNP3 RNF212B BMF AFF1 TBC1D9 ARLN ADGRG6 IFITM1 RIC1 DLL1 CCNYL1 ZNF420 DTX4 AASDH JAKMIP2 KIAA1958 ZNF391 DTWD1 NINL GABBR1 ZNF625 ZNF827 FLT4 GDAP2 TTC5 TMEM178A TNFRSF10A TNFAIP3 HNRNPD ENPP4 RNFT2 FAM149A TXNDC16 PKP2 ST8SIA4 SARM1 SAMD3 LAMA5 SIKE1 ABCG1 CATSPERE SENP2 RGP1 JUP ACACB TRIM69 DEPDC5 PPARA SCARB2 IGF1R GCA PSRC1 ENPP5 RBP7 UQCC2 MOAP1 RHOF COL8A2 THEM5 VEGFA MAP2K4 CNTNAP3 TTBK2 VAV3 USO1 CYP2U1 STAP2 SOX4 RBM43 FAT4 ZIC1 KCNB2 RPS6KA2 BTN2A2 JADE1 WARS2 ERAP2 SYNJ2 FOCAD PRTG CDS2 PCGF3 LUC7L PHACTR2 NOL4L TRIM21 MAP3K9 LIMA1 MEGF11 STMN2 CA8 MAPK11 AKAP5 ANKRD36C SLC38A2 EML6 SUPT3H NMI IL31RA ZFYVE26 FGF2 DENND2D MCOLN3 NCOA6 CFAP96 LRRC37A3 PCDH7 ZBED4 LPAR4 METTL14 IGDCC4 SLC9A7 ZNF573 ATP6V1D CLMN ECHDC2 RFLNB STING1 GBP3 ZMIZ2 P4HA1 RHOJ SCFD1 TM4SF18 C9orf85 SMOC1 RNF207 AK4 ARHGAP31 LRRC28 MYL12A GCNT2 BCL2A1 CDKN1A ARFGEF3 ANKRD44 YY1 SLC7A8 RGL2 ETV1 GLRX KRCC1 AP1AR RNF144A LACC1 PRKG1 MIPOL1 MAOB PSEN1 POLI ZC3H14 GCNT4 LPIN1 DNAJC18 DUSP18 DNAAF11 SLC25A24 JUND LOXL4 ASB14 RAMP2 ERO1A PDGFD TNFAIP2 C14orf132 BHLHE40 TMEFF2 PRKACB KCNA2 ATF7IP2 GASK1A CYP27C1 TBC1D32 ARX EIF2S1 GRAMD2A RHOB PFKFB2 TRO MOCOS ZNF562 ZNF250 DGLUCY FAM209A NIPA1 TIFA RASSF2 OGT OR2L13 NPY5R PPP1R9A PTPRD SNAPC3 CCDC90B DNAJC12 SIPA1L1 GTF2H5 PTK6 APH1B ZNF320 USP43 PSIP1 HLA-C COL8A1 TRIB2 DENND2A KCTD7 PASD1 SLFN11 KCNJ8 RGL3 CSDE1 STAT6 TOM1L2 GSDMB ZRANB1 DRAM2 ANKRD36B PDE9A PGGHG NPC1 DENND2C STRIP2 PRR18 ALDH6A1 CXCL8 CELSR2 PLA2G4C ENTPD5 LY96 LAMTOR5 ADRB1 BLOC1S6 GSTA4 TRMT5 SAV1 SH3BP2 RBM39 FGF19 ITGA11 DOK6 CYFIP2 ZNF354C PMAIP1 PIK3IP1 PRR14L KLHL28 CARD8 TTC23 RAB3IP VSNL1 KLF3 PRRG4 FOXL2 FBXO34 CCDC50 ZNF84 PLEKHH2 SHC3 RAD51B MYH3 GAD1 MCTP2 MAP6 ABAT NUTF2 ASTN1 CMTM1 TRIM2 RAB4A IMPG1 PSMA5 APOL2 PAK2 FMO5 STRN RTN1 TLCD4 RNPC3 RALGAPA2 PGK1 ZNF385B FGF12 PTGR3 HSD17B11 DUOX1 SIM2 RAP1GDS1 BEND6 ESR2 DDR1 ZNF529 PARP8 EPB41L4A FANK1 NFKBIZ SEL1L TECPR2 RNASEL PYROXD2 FER GCH1 ATXN3 RUBCN PHGDH CLEC2D C12orf76 PTPRN2 ARHGAP44 ICA1 DTX3L SORD ACVR2B NMRK1 ATP5PB GSTM3 DYM MYO1D SYNE2 HACD4 CHD2 TBXAS1 ATM PELI2 QPCT FAM162B OTUD4 C4orf36 ENPEP SH3PXD2A PRKAA2 ZMYM2 ERC2 MBOAT1 MPZL2 HOXB7 CCL20 ZNF546 LAMA3 HOXD1 CHN2 TIGD1 ZKSCAN3 CIPC SNX1 C15orf40 SRSF5 DIPK1A B4GALNT3 RAP1A TP53INP1 IL13RA2 TMEM108 WLS CALCRL PCNX1 ZNF697 ISYNA1 XPNPEP1 TMEM150C ABHD18 PLAAT3 LRATD2 SLC33A1 STAMBPL1 CAMK2D SHTN1 HOXB6 STRIP1 B4GALT1 ZNF304 TGOLN2 QTMAN CRISPLD1 KSR1 C21orf58 COCH RHOC COL9A3 TM4SF1 RALGAPA1 HLA-B GPX2 DHRS7 NDRG4 TFDP2 EIF4E TMEM242 IGSF10 GOLPH3L GSE1 JAK2 NTN1 LXN ARG2 C6orf120 COXFA4L3 ODF2L RDH11 CCDC125 PIGL SLC39A10 OSBPL2 ZNF621 KIF5C CCDC184 ELL2 CFI AGTPBP1 GAL3ST4 KCNK10 GRIA4 REG4 FERMT2 ACKR3 COBL PPM1A LTB4R TMEM225B HPGD NUP210 SALL4 GOLGA8N CHST9 HID1 CAST ENY2 RGL1 ANKRD22 WFDC3 SEC31B ZBTB22 TRNT1 CAMKK1 TXNIP GNB5 TRIM33 MOXD1 NACAD BMP8B TAF13 MPZL3 DDHD1 MLXIP ADAM21 CLCC1 MMAA BDH2 DNASE1 SH3GLB1 GNAT2 ZNF138 SPRED1 GLDC ZFYVE28 PLCXD2 CECR2 ZNF518B DENND11 GNG4 PROS1 EPCAM ZNF793 PPP3CA MAP4K4 C1RL FLCN ZXDC HSPA2 FXR1 CERK IFT27 PLEKHH1 STXBP5 SIPA1L2 HECTD1 CRYZL1 IRX4 CRACD WFDC10B HIP1 DACH1 SLC40A1 RPS15A SNX9 ZNF732 DUSP6 PHF10 TTC39B SLC15A2 TSC1 UNC13B ANKH CAPRIN2 MEGF6 EDIL3 KLF2 DNAH7 TRIM16 HGF MTHFD2L JUNB ZNF543 B3GNT5 SLC45A1 GSDME WNT2B BAALC CCDC146 LRRC37A2 AGPAT4 ARFGEF2 HLA-DQB1 CTC1 SAMD5 ABCC3 LEKR1 ZFYVE1 BBS1 COL4A6 FOXA2 TGFBR3 SLC2A10 TRPA1 SEMA4D KCNAB1 AGO4 NOL3 ZBTB25 LTBP4 AHRR RFPL3 HIVEP2 MACROH2A2 SULF1 SNAPC1 GLIPR2 BCL2L13 TRIM73 SLC25A27 ALDH1A2 PTCHD4 YWHAH SAT1 CALCOCO1 KCTD20 SRGAP3 TTC33 ACSF2 ARSK CITED2 TIA1 ENTPD3 PRDM5 ZNF136 TRPM6 SKAP1 ANKEF1 BCL6 N4BP2L1 TRPC1 ZFP82 SLC16A1 VIPAS39 NTNG1 PTPRO AP4S1 SLC16A5 GHDC RRAGA PHF11 NIN PLCG1 MERTK MINDY2 BRD3OS DDX60 SCARF1 MGAT4A FILIP1 DRC11 TMEM170B ZNF419 SULF2 RAPGEF2 CAAP1 SIRAL2 CADM1 NRCAM SSH2 RBP4 BMP4 NOVA1 GPRIN3 RET MFSD6 THBS4 TRIM45 CREB5 STXBP3 CHFR FAM241B HERPUD1 JAKMIP3 MARVELD2 VNN1 COQ2 EIF5A2 KDM6B GNAI3 ZXDA H2BC5 TTLL11 F2R COL27A1 UBE2QL1 PCED1A KIF27 PGPEP1 APBA2 ERN1 SLC25A29 PGF ELOVL6 IFIH1 MAML2 TMEM171 TNFRSF1B C2CD4B ESAM ZNF264 IDH1 PDE3A FGFR1OP2 PNRC1 ATG14 CR2 SLC1A4 TBX15 IRF9 ELMOD2 SLFN5 ATRX EIF4EBP2 SAMD12 DZIP1 BEX2 SOX30 RAB3C STRC PAQR8 AKTIP TNFRSF9 C9orf72 ANG CTHRC1 STX2 AMT BBIP1 PRKCH IFT81 SLC30A4 L2HGDH RPS29 ROBO2 NXPE3 ADAMTSL3 BPGM ADD3 COL13A1 ZNF567 FIP1L1 ICAM1 BRWD1 BLTP1 PTGFRN SLC1A1 TMEM156 DCAF10 ST7L NRAS PDE4DIP STYX SLC46A3 CAMK1 JAKMIP1 TPGS2 LARGE1 CCDC14 CBFA2T2 DEPP1 GATM ZSCAN30 KANSL1L ZDHHC21 PCSK5 PNMA1 BCAS2 SLC44A5 AK3 MAGI3 HERC6 SLC22A15 MEDAG ZNF814 PLPP6 LRTM1 ENOSF1 CHKB CFAP43 ERMP1 IQCH CLTA ANKRD6 DNAJC28 NFE2L3 WWTR1 SFI1 SPAG8 DNAH1 ZFP57 TSPYL4 EEIG2 DTX3 CACNA2D3 NUBPL ZMAT1 CXCL3 CLDN23 TMEM87B AGR2 CCNDBP1 NPY1R ZHX2 ZNF711 DNAH5 GALNT16 RASD1 IRAK2 ARL10 DSC2 RBMS3 LOX RAB27A ABHD12B B4GALT6 FAM13A SGK1 L3MBTL1 GLTP DELE1 NREP PIK3CD PPM1K CFAP52 HCLS1 ZNF134 MPDZ KCNMA1 NEGR1 CORO2A ZXDB SETD7 SMN1 DST IP6K2 ERCC1 SCD5 ZNF776 ABCA5 PIP5K1B GPATCH2L NCOA7 EVC2 TMEM185B PPARGC1A TUBE1 BBS9 EPS8L2 OCLN KCND3 MEIG1 LEPR STN1 RNF213 TPD52L1 MOB3B AGO3 LZTFL1 MAPK12 SPATA6L FBXL20 H2AJ TMTC4 ACO1 MAP2 LSS FAM219B CRELD1 ZBED8 HOXB5 LRBA CLEC2B ZNF165 TRIM36 ZNF514 SLFN13 KLHL24 GPHN KALRN ZNF326 KCTD21 HIF1A FHIP1A NR4A2 PHTF1 ZNF33B C16orf46 MAGI1 TCAIM COQ10B BAZ1A BRWD3 TANK AMN ATG16L2 SERPINI1 PRXL2A NPNT RBM15 FOXRED2 ELAPOR2 IFI27L2 SOS2 ACTRT3 ZSCAN18 SCAI CCL2 ARRDC4 CCDC32 COL4A4 VANGL1 NT5DC1 KIF1C MAP3K3 TAF8 FGD4

Column: LSA-2018-00228_TableS3.xlsx-Summary_DEG_Lists-18_Ambiguous_DEGs_probes_both_up_down
Genes (18): DOCK1 SLC25A37 BICD1 NRP2 NR2C1 VSIG10 HDAC8 MTRF1 ALS2 PSMG4 SLC4A8 GLS IDS CNIH4 SLC13A3 RPL31 ICMT ALDH1A3

Column: LSA-2018-00228_TableS3.xlsx-Upregulated_Probes_ρ0_v_ρ-Gene_Symbol
Genes (1576): SPHK1 WNT7A STOML1 DTYMK SHCBP1 CIP2A UTP25 JMJD6 RPRD1A METTL13 ETF1 ATG16L1 PRPF31 MAGEA3 ADAMTS16 RFC3 POP7 IL1RAPL2 TNFRSF21 TNFRSF10B HS3ST3A1 PRR9 WDCP GFM1 SMIM7 DSP MPHOSPH10 NDC80 TSLIG3A TGFB1 MFNG DHRS2 CDK12 GTF3C5 KIF18A SVIP ALYREF MRPL21 HSPD1 TEAD4 PRRC2C FGFR2 SATB2 RNASEH1 PCDHB10 STIP1 LRRC47 KCNN3 TRRAP EIF1AD NUP155 SLC25A44 PAPOLG AOPEP FOXM1 MRPL4 DLX1 PLD6 APOC1 SRRD SELENOI ZHX1-C8orf76 CCDC59 PSMG4 PDE7A NOLC1 PLA2G5 PRPS1 MDH2 PRC1 SNRPD1 CLN8 HS6ST2 SLIT2 TMEM120A SEPHS1 ISOC2 UTP14A LTO1 DCLK1 ZBTB2 PDE8B PRRX2 CDCA8 POFUT1 DRD2 BAG4 MAP3K12 SUN3 GRIA3 FARP1 ADORA2B ENOX1 CNOT9 MRPL50 GIGYF2 RGS20 FST BGN PDE6D ECI2 RRP12 TRMT1 MCAM NDUFA10 SLC4A8 MTRF1 GMNN GTF2F2 RABEPK CLN6 ZNHIT6 TAFA5 AIFM1 SRCAP NDUFA6 TIMM17A PWWP2A CD2BP2 ATP6V1C1 RANGAP1 SUSD4 ASF1B MED4 MRPL20 MSTO1 EEA1 PA2G4 EXOSC2 POLR3K KIF1A ACOX2 NMNAT2 CENPL CYB5R5 TRHDE PSMD1 TIPIN SF3A3 TBC1D31 TALDO1 CYB5R3 MAPKAPK3 PIK3R1 COX4I1 BMP2 COX20 SERINC2 MIMS1 MRTO4 IL1RAP NDUFB10 ARF3 FH OSCAR RBM17 SPATS2 PNO1 RUVBL2 FAM43B POLR3D GOT1 ADIPOR1 TMEM80 TRIO ASAH1 PFDN6 CSTF3 CDK6 RRP7A LAGE3 MED25 AFG3L2 CACYBP CCDC137 FOSL1 GEMIN6 APBB1IP SMCHD1 PDSS1 CCT2 TUBG1 SNAI2 S1PR3 IPO4 GPX3 DHTKD1 B3GALNT2 DDX39A CCAR2 STARD13 PAX7 SFXN4 SCLT1 LRRFIP1 L3MBTL4 HFE TCF25 KPNA2 FBXO5 MGP TTC7A CDADC1 POLR1F NSRP1 TUNAR HSPE1 AMMECR1 SPATS2L MCFD2 ARHGAP11A KDELR3 SLC35D1 EIF3K NDUFB7 CSE1L MCM4 XPNPEP3 PRSS23 HNRNPAB DHX29 RBX1 COPG2 ATOX1 WRN LAS1L CRABP2 SOS1 MICAL2 BORCS8 NHP2 TMEM178B ADGRA2 JAK1 ABT1 HAUS7 SENP3 COL7A1 TUFM TOR1AIP2 PACRGL MTBP PRDM16 FBF1 FERMT1 SYNGR1 RRS1 MAMDC2 SOCS5 CCDC15 ANO5 PRAG1 UBA2 TP53I11 GFER DNAJC15 LETM2 PITHD1 KCNK5 GLS ZNF215 OBI1 XRCC6 ADRA2A BAIAP2 ELP3 GNAL KRT7 G6PD MTR NUF2 FOXF1 SPEN AUNIP SLC41A1 PRR5L CALB2 R3HCC1 SLC16A2 CBLL1 MN1 ANKRD16 HPS1 NGFR KLHL29 DCSTAMP HDAC2 TRIM35 NFASC SUCLG1 TRIM24 PER2 ACO2 POLR3A MRPL17 GINS4 ASH1L LBH CERCAM PRR16 RASAL2 ZNF175 PIGF CNOT2 IPPK LAMA4 DDX41 CST3 SDCCAG8 LARP4 MRPL46 ADAR CHORDC1 FGF1 NOCT MYO19 CCND3 RBM28 GABRA2 MAD2L1 NUDCD1 HTRA3 SON UTP23 XPO4 XPO6 CAMKMT AAK1 ANPEP HHIPL2 PIP4K2A RMND5B EMP1 THRAP3 ZNF526 CYC1 GADD45GIP1 JPT1 FLAD1 ALCAM LGALS1 SCAF11 SPTY2D1 SERPINE1 ZNF275 POLR3H ADAMTS1 EWSR1 MID1 TFIP11 ZNF592 PRPF4 MSRB3 CLEC11A PUM3 CNN2 PACSIN2 BCS1L TENM2 SUV39H2 QTRT1 NLRP3 ZNF107 FXYD5 DPY19L2 UPF3B ZNF703 ATP5MC1 NENF NDUFAF3 BRMS1 SLC16A7 NFRKB SLC35G1 RNF6 AKR1C1 CCNB1 DLC1 TBK1 GPATCH4 SYMPK PSTPIP2 LLPH SLC35F1 CNOT4 EMG1 ISG20L2 PCOLCE NOMO3 TMEM163 DLAT PRCC SRGAP1 METTL26 FLNC BRCA2 COL22A1 RBM33 FAH TROAP MRS2 DUSP14 ANXA1 HNRNPF TARBP2 SLC37A2 ANGPT1 PDAP1 G6PC3 RBM26 NDUFS3 TK1 ABCC5 RPL13 NPRL3 UNC5A CARD10 TGS1 RDH13 RSU1 ZNF451 IER5L UTP15 IBA57 SMG9 FGF14 SLC13A3 IPO5 PSMC3IP C1orf54 TRIM58 SLC25A32 ARSB C18orf21 PAWR SMAD6 LACTB2 PTPN14 ATRIP BICD1 AGPAT5 NAT1 ATAD5 WDR1 TMEM14B DLD SDC1 TRAPPC4 REEP4 MRPL37 MPRIP SOX8 DNAJC2 SPAG5 ZIC3 ZC3H7B HABP4 PFKP MFN2 WDR43 PRR11 COX8A CCSER2 RBM10 TOP1MT PINLYP ZNF668 XYLT1 PURA UBE3C PRMT1 ELOF1 RBFA YTHDF3 MED8 HSPH1 SLC38A10 SMUG1 CDCA3 PVR MPP1 GOSR2 MED27 POLR2D BICD2 RBM24 IDH3A FRS2 CATSPER1 KAT6A FPGS GREM1 RPS19BP1 LENG1 FBXO31 TMC7 TIMP1 EZH2 VRK1 TAF5L ARID1A POLR2L PALM2AKAP2 DBNL DOHH GRP PPARGC1B ZNF367 NUDT5 NTMT1 SLC7A2 HSPBP1 UBL3 CYP1A1 CHD9 KIF13A SPRTN INF2 RAMP1 KCNC3 LEPROTL1 C8orf33 OLFM2 MED13 CHAF1B FANCI ANGPT2 MMP19 ALDH7A1 BOLA3 EPHB6 ABHD13 POLA2 VSIG10 APEX2 DLL3 SLC10A3 TMEM64 CHAC2 SUV39H1 FGFRL1 TRAPPC5 ING3 KIAA1755 TOMM40 FGFBP1 PROSER2 CYP2B6 EMILIN2 SHISA9 SGCD PSMD3 FAT3 EIF3A FASTKD4 PRKCE ZNF638 PRPF40A ITFG1 SLC4A4 GGCX BPTF SLCO5A1 SERPINF1 POP1 VDAC3 CENPO DGKZ UNC5B JARID2 TACC1 DPYSL3 PRPF18 PTGR1 KBTBD6 NFYC MANEAL NF2 MCM10 DGAT2 IKBKG BNIP1 TIMP2 PAX1 ZNF519 MLLT10 PTBP1 CSPP1 PMVK UBE3D ABCB10 ATOH8 NAT10 ATAD3A MRAP DCPS NAPA CABLES1 PITRM1 TNS1 ORC5 ANXA6 SPATA13 FNDC3B GPC4 PLTP WNT10B TIMM22 GOLGA7 LCTL SCARA5 TIMM8B WDR46 SHISA2 ATAD2 TBX3 KIRREL2 TSN CAND1 TEX261 RRM1 FOSL2 ADSS2 NOL11 NOC4L RIOK2 ADGRL3 NRG1 CKAP2L ZNF587B OXCT1 SF3A2 FN1 ARIH2 GABRD SERPINB7 UBQLN4 ZFP36L2 EPG5 URB1 TADA2A RSPO2 RERE PAG1 USPL1 GEMIN5 TFPI2 GNL3L ZNF488 CHCHD7 RTTN TERF2 CALD1 SEH1L SLC25A15 USP14 GABRE POLD3 BRF2 PUSL1 TIMM50 KIF20A NDUFA1 PLPBP EIF5B KBTBD11 ERI1 PTPRZ1 LRRC15 TIMM23 DYRK1A HSPA9 CENPN HEATR1 DCAF13 CHST11 ADAMTS8 DUS3L RGS5 MIS18A APCDD1L RC3H2 BYSL ATP5PO ALG3 RNGTT GABBR2 GPS1 BIRC5 MALSU1 TAGLN3 ICMT CGREF1 PARVA MRPS30 VGLL3 ID2 USP24 ARHGAP4 CDCA5 POMZP3 RRP9 PINX1 UAP1 NIPAL4 GULP1 NUP214 CWF19L2 ZNF407 HSPB1 AIMP1 HMGA2 RIOK1 MCPH1 ACACA FKBP11 CCDC86 MECP2 TBC1D30 POP4 DTL GPR158 ODR4 COG2 KIAA1586 METAP2 NEDD9 FLNA KBTBD7 ONECUT2 MRPL27 HNRNPC ACOT7 POFUT3 MRPS25 GNL2 C1orf122 BAG2 MRPS12 MPND RRP8 GSR GAMT MRPS16 UBE2Q1 HPRT1 MTX1 HDAC8 ZNF789 ZC3H13 DPM3 MAK16 PTK7 GAPVD1 SH3TC2 FIS1 UCHL5 POLR2F PCDH9 THAP4 ADCYAP1R1 MTCH2 RAD18 PNPT1 MDFIC VARS1 TEF GPR50 RSBN1L WNK4 PSME3 CHAF1A SLC2A13 PTPRF NOP58 BLID ST3GAL1 ELK4 ASCC3 WHAMM HASPIN BCOR ARL4C NUPR1 GCLM MRPL24 INVS PRKDC PIGP PDE12 PIGK VTI1A TNFRSF11A CCDC8 CHST3 ADAMTS5 RBL1 ELF4 COL6A1 B3GAT1 ZDHHC24 NOL9 SIRPB1 USP16 FGF9 PPP2CA TSPAN12 KCNK2 BCL11A CDCP1 PANK2 ERGIC2 AFF2 RPL26L1 COPS8 XKRX GM2A MEST METRNL MED26 RPP38 CDC23 SFRP1 PES1 MME KCTD5 NDST1 NAPRT ZNF696 ZNF593 NETO2 MEPCE EEF1E1 CD14 FOXRED1 SCAF4 YIF1A SLC39A3 PPARD SCARA3 PDPN ETHE1 SMAD5 IRGQ ASTN2 SOWAHC PLPP4 QPRT PHF5A PLXNA4 SEPTIN9 ATG7 OGFOD3 SCARB1 RBM27 USP15 AHCTF1 SKP2 MTFR2 LYAR MYO10 PTPRG NPTX2 LMF1 MICOS13 SYNCRIP PHLDA2 SHC1 APOBEC3B SLC67A1 SFXN2 FKBP4 HPDL PAM16 SHPK GLE1 GPR107 PRPF19 SPC24 MSH2 TMEM14C SART3 TAGLN2 AK2 PRADC1 UCK2 PPP1R12A MRPL15 NOC2L MON1A MYBBP1A HCCS TOMM22 PRPF38A RPL31 MTHFD1L TPR EBF3 DLG1 POLDIP3 EVA1C IGFBP6 NUFIP1 KCNG3 DNAJC11 COL23A1 DGKE PHB1 GPAT4 IFI30 C12orf43 SLC22A4 PDS5A ZNF700 GTF2H1 RNF130 MEOX2 TCF20 SPARC XYLB SRSF7 FABP4 CNTRL ARHGAP1 TBL3 DPM2 TIMM8A VMA21 DCLRE1C PAK1IP1 CENPM NBPF1 POLR1G YDJC CNIH4 HGH1 MICAL3 PNPO PLA2G7 MEAK7 COL5A3 RGS4 NR2F2 FARSA SRM SDF2L1 TTI2 RUNX1T1 VSTM1 ABCA1 FBXO32 RNASEH2C FBLN2 BORA RNASEH2B TCEA1 ITGB3 ENDOG KIF7 EXOSC1 UBE2L3 RNF113A ABHD12 LARP1 KIF2C MRPS14 PDS5B MCUR1 SLITRK2 COPS6 RAB3GAP2 HACD1 NRF1 RAD54B CTTN PLOD3 DOCK1 NDUFA3 SZRD1 MBOAT2 KISS1 CDC42EP1 MMACHC MTG2 TTPA FIRRM PSMB3 OSBPL8 ATP6V0C FAM120A CD33 CCT7 CSTF2 ACTL8 VPS37A NOL8 NR2C1 MSRA NKIRAS2 CDH11 DIS3L2 NRK EPS15L1 OLIG2 THADA TPRKB RRAS2 MAP2K3 ZUP1 MEIOB KHDRBS3 MRPL57 THBS2 WDR12 SLC9A1 LGR5 B3GALT2 KPNB1 LSM1 EME1 KIF18B MSI2 SLC35F5 SLC4A1AP POLQ CKS1B PHTF2 HEATR3 SZT2 ANK1 MTFR1 NCAPD3 ATP10A SIRPA MRPL35 DNAJC14 FAM167A VSTM4 ANO1 NCAPG NOP9 ESCO2 AGFG2 ADRA2C CNDP2 RCAN1 EIF4EBP1 SMG1 MIEF1 C9orf78 LIN9 BUD31 BLM ELFN2 FCRLB FZD8 NSD3 RPP40 UQCC3 ZBTB6 MAP7D3 FAM174C FABP5 AR C1orf216 GTPBP4 SGMS2 YEATS2 PYCR2 ERG RRP36 CCT3 TMEM255A STEAP1 SEPTIN6 C11orf24 AEN MTPAP LTV1 LRRC59 CAVIN1 SLC19A1 LAPTM5 RPF2 TAFA4 ZFC3H1 IFFO2 ZMAT2 SLC25A11 SKIC8 NID1 PITX1 KLHL18 TICRR ADAMTS6 RAB2A COL16A1 GMPPB GLRX2 POLD1 HAUS8 TCF7 MRTFA EIF3B FAABTP EEF1D SPC25 PPP1R12B TBX2 PREX2 SURF2 TLE1 EBAG9 UNC5D TEX15 NOP16 PLXDC2 LPAR3 DKC1 HNRNPU LPA NAF1 CPLX1 SSR4 RNPS1 SERTAD4 RNF40 ARHGEF26 ARHGAP32 METTL9 TIMM10 MRPS28 TBCD SPDL1 LRWD1 CDC14B GJB2 DTD1 API5 SDF4 DIMT1 MRPL12 TKT SLC52A2 HS3ST3B1 SDC2 LRIG3 RP9 TSPAN4 GFRA1 DIAPH3 G3BP1 SMAD7 RASL11B NFKBIB CLINT1 KITLG CLK4 MIA MAGEA6 ADCY3 ESF1 IL2RB ESX1 PARP1 PGM2 SYNRG DFFA EBNA1BP2 SLC8A1 UPF2 NOL12 PEX14 PHAX TGFBRAP1 SALL3 S100A4 NUP98 MRPL41 ZCCHC10 ISM1 EFTUD2 ARF1 EN2 ILF3 LSM7 SHLD1 ODAD2 PNMA8A AIRIM PAPPA LMNB2 TTF1 CIMIP2A KIFC1 SYNJ1 MRPS11 ACOT8 SKA3 ENAH AOX1 SNU13 RBM14 PGP ACTN4 JPH1 HOMER3 SAXO6 XPO7 WWP2 SRSF10 FCER2 KIF22 TMEM132E PSPC1 YRDC EPSTI1 SUGT1 MRPL55 NAA10 AXL RBM34 LHFPL6 SNX8 DNAJA3 RNF152 TRIM4 DAP3 SERPINB2 RARS1 LSM11 ABHD2 SMDT1 ZNF354B TVP23C LZTS1 ATP1A3 THG1L KHDRBS1 SCFD2 CENPW CD44 HM13 EIF2B3 HPS5 CCDC97 TFAP2A SCAMP3 DGAT1 SLC35A4 NOL7 ERICH1 ZNF598 BNC1 GRWD1 PDZRN3 PYGB RTL9 MFAP2 PSMC3 MRPS18A HRH2 ANXA2 MRPS34 SLC12A9 STK24 NKRF PNMA6A MPZL1 TACO1 ASAP1 NUP43 VPS26B UGGT2 EBPL HOPX DSCC1 ADD2 EFNB2 ABCF2 BRCA1 CEP170 DDX42 PODXL CD22 ELOVL2 PTGS1 FAM20C TMEM147 NALF2 MRAP2 ZNF574 NFATC2 MPC2 VCPIP1 USP36 SUFU IPO11 SNRNP25 IRX1 CLPB TUBB4B SORBS2 KRTCAP2 NSF SGF29 GRINA NAXE RECQL4 GDF11 DNAJC7 PSMG2 KCNN4 PTPN2 GJC1 TCOF1 AURKAIP1 TGFB2 DENND1B PLEC DHX8 STXBP6 TIMM13 DIS3 MICALL1 KMT2D AKR1C3 HIPK2 CTU2 NUP62 CHERP PSMD12 FOXF2 HIRIP3 TNPO1 DPYSL4 CENPI BIN3 SDHAF2 DOT1L NDUFAF4 BOP1 INHBB EHD2 CDC20 PPP2R2A CAD UTP4 PC GDF10 ERGIC1 CACNA1H ELOVL1 AATF RSL1D1 TUBA4A TTC4 PPP1R1A AKR1C2 NUP188 ADSL CCDC88A WDR74 DDX49 CBX2 SRA1 HP1BP3 HIVEP3 ZNHIT1 KLHL21 PLXNA2 NDUFS7 GFOD1 PPAN KRR1 ZNF365 MRPS7 FARSB ATP1B1 YIF1B NDUFA11 TNPO3 PTK2 ESPL1 ZMYND11 GART GRPEL1 LMNA WWC1 PTGES COX5A CEP192 DESI1 DDX1 MYADM NLRP11 ASPM EARS2 UTRN MKI67 VASN KRTAP2-3 NME1 RBM12B ALS2 NVL CNTN1 ZNF124 TUBB3 ACAP3 FAP DPYD SLC25A37 NUDT19 GFUS CLMP FMN2 SPRYD4 PYROXD1 MCTS1 LTAP1 XRCC1 ST3GAL4 GIMAP4 PUF60 CXCL12 GATA4 CCDC69 TRMT6 NOX4 HMOX2 STK17B CHRNA9 RANBP17 RCC1 SBSN SOD1 YY1AP1 IMP4 AMBRA1 FAM3A TFB2M ATP5F1B TBCE MAGOHB HAS2 ARHGEF7 IKZF3 STRA6 ZHX1 SURF6 PLPP3 KBTBD4 ALDH1A3 AKR7A2 CHML SOX13 PTHLH TWIST2 NDUFB11 DBF4 GPAA1 NSDHL PMS1 MLX CCDC3 STEEP1 PEA15 ANKRD54 PSMC4 ASH2L PREP SAE1 GTF3C2 ST6GALNAC4 GEMIN7 ORC1 NMT1 SEC14L1 H4C2 DDX21 PLK3 PBK NCAPH CAV2 POU3F2 WDR5 NADK RNASEH2A TPM3 PPRC1 DGKH SPTLC1 POLR1A KIF20B KCNQ2 SPOUT1 HSPA4 COA7 EXO1 ST8SIA2 MAGOH HLF TSFM BUB1 DOCK5 DDIAS ADAMTS2 IL24 TIMM29 CUL4B PYCR3 MFAP3L NRP2 CLTB ITPRIPL1 TMCO6 IGF2BP1 ATAD3B DDX31 POLE3 FAM174B EXOC8 PKMYT1 EFHD2 SRFBP1 HDLBP GRM8 BRIX1 PRRX1 CYP3A5 INTS9 IER3IP1 GDAP1 ZNRD2 DNLZ SEMA7A IDS PRELID1 CDCA2 PDLIM5 GLUL TMTC1 RRP15 MARCHF3 SH2D4A AZIN1 CRTAP ZNF280C RBPMS EI24 MYBL1 SLC30A1 CKAP5 PPIE ANKRD17 GON4L NAP1L3 FANCB DCC SH3BP4 EED UQCRQ SWI5 GLIPR1 FAM20B TMEM201 RIDA CDC123 DHDDS ZW10 MTLN DYRK2 HSPA14 SFT2D2 SMIM13
